Gene lists read by software from the paper's tables and supplementary files (Rummagene). Names were converted to human gene symbols, whatever the organism studied; row order is not kept.

Genes (311): ACD ADISSP ADO AKAP19 AMBN AMELX AMELY ANAPC13 APOF ARL6IP6 ASIP ASPRV1 ATP6V1F BAG6 BCL2L15 BOLA1 BOLA2 BOLA2B BSPH1 C15orf61 C19orf81 C1orf53 C3orf49 C9orf152 CATIP CCDC142 CCDC22 CCDC33 CCDC86 CCL21 CCSAP CD72 CEACAM18 CEACAM19 CENPT CENPU CENPW CFAP107 CHCHD7 CIC CISD3 CKLF CLN3 CMTM1 CMTM5 CNBD1 COX17 CTU1 CX3CL1 CXCL10 CXCL13 CYSTM1 CYYR1 DAXX DCTPP1 DDR1 DUX4 EFCAB10 EFCAB13 ELL3 EMCN EMD ENAM EPSTI1 ERV3-1 ERVFRD-1 ERVW-1 EVPLL FAM174A FAM174C FAM181B FAM9A FAM9C FANCF FANCG FCER1A FGFBP3 FLT3LG FOXD2 GBA2 GCNA GHRL GIP HAUS7 HAX1 HEMK2 HJURP HOATZ HSBP1L1 HTATIP2 HYI IER2 IER3 IER3IP1 IER5 IER5L IFNLR1 IL12A IL21 INSL5 INSM2 IQCC IZUMO2 KNSTRN KRTAP12-2 KRTAP4-1 KRTAP4-11 KRTAP4-12 KRTAP4-3 KRTAP4-4 KRTAP4-5 KRTAP4-6 KRTAP4-7 KRTAP4-8 KRTAP4-9 KRTAP9-1 L1TD1 LAT2 LDOC1 LEAP2 LENG9 LHFPL7 LIPE LIPT2 LRRC61 LTB LY96 LYPD3 LYPD5 MAGED4 MAGED4B MBD1 MBD6 MDP1 MED11 METTL27 MIA2 MKI67 MN1 MORN5 MRPL52 MSRB1 MUC1 MVP MYPOP MZT2A MZT2B NAA38 NAIP NAP1L5 NCOR2 NDUFC1 NELFE NFATC2IP NFKBIL1 NGRN NHSL3 NLRC4 NMRAL1 NMS NOLC1 NPB NPDC1 NPPB NSL1 NUDT17 OS9 OTUD5 OVCA2 PBLD PCLAF PCP4 PEG10 PGBD3 PIGZ PKIB PLAUR PLEKHG2 PMFBP1 POLRMT PPP1R36 PPP1R3F PPT2 PRR15 PRRT3 PTH2 PTRHD1 QRICH2 RABAC1 RAET1E RAET1G RAET1L RANGRF RENBP RFXAP RITA1 RLN2 RNF212 RNF31 RPS19 RPTN RRP8 RTL3 RTL4 RTL5 RTL6 RTL8A RTL8C RTL9 S100A14 SATL1 SAYSD1 SCGB1C1 SFT2D3 SH2D5 SHFL SKOR1 SLC51B SLIRP SLX1A SLX1B SMAGP SMIM5 SMIM7 SPC24 SPDYE3 SPINK1 SPINK2 SPINK4 SPINK7 SPINK9 SPINT4 SPMIP3 SPP2 SRRM2 SRRM5 SSR4 SVIP SWSAP1 SYCP2L SYNE4 TAC3 TAS2R1 TAS2R10 TAS2R13 TAS2R14 TAS2R16 TAS2R19 TAS2R20 TAS2R3 TAS2R30 TAS2R31 TAS2R38 TAS2R39 TAS2R4 TAS2R40 TAS2R41 TAS2R42 TAS2R43 TAS2R46 TAS2R5 TAS2R50 TAS2R60 TAS2R7 TAS2R8 TAS2R9 TCAP TERF2IP TEX36 THAP11 THTPA TIMM13 TINF2 TMA7 TMEM141 TMEM158 TMEM174 TMEM186 TMEM187 TMEM212 TMEM218 TMEM252 TMEM254 TMEM256 TPRX1 TRAT1 TRMO TSEN34 TSKS TSR2 TUSC1 ULBP1 ULBP2 UNCX UQCR11 UTS2B UXT VMA22 VN1R1 VN1R2 VN1R4 VSIG10L VWA7 WDR87 WFDC2 XG ZCCHC3 ZCWPW2 ZG16B ZNF738 ZNRD2
Column: NIHMS58072-supplement-Supplementary_Table_23.xls-Genes_lost_in_Ps_Cm-GeneSymbol
Caption: for genes that could potentially explain turtle–specific characteristics (Supplementary Fig. 8 and Supplementary Tables 14–**23**)

Paper: PMC4000948
